Paper: PMC9385849
Gene lists read by software from the paper's tables and supplementary files (Rummagene). Names were converted to human gene symbols, whatever the organism studied; row order is not kept.

Column: 41598_2022_Article_18232.nxml--Unnamed_6
Caption: we obtained 39 and 101 DMPs that were found exclusively in the ASD with 16.p11.**2**  Utilized gene expression microarrays/RNA-sequencing for the differential gene expression analysis of the target genes of ASD with 16p11.2 deletion and CHD8 variantsGeneMYEOV2ZNF107LPGAT1XKR6CASP1EHMT2USP18
Genes (7): XKR6, CASP1, LPGAT1, USP18, ZNF107, EHMT2, COPS9
